Paper: PMC7554987
Gene lists read by software from the paper's tables and supplementary files (Rummagene). Names were converted to human gene symbols, whatever the organism studied; row order is not kept.

Column: diagnostics-10-00611.nxml--TSG_Biomarkers
Caption: rising evidence reveals that multiple hypermethylated promoter regions are present in NPC epithelial cells (**Table 1**)  Summary of hypermethylated tumor suppressor genes (TSGs) involved in NPCp16p15RASSF1ADAP-kinaseCDH1E-cadherinHIN-1MGMTMLH1RIZ1DLEC1UCHL1WIF1DLC1SOX1114-3-3 sigma
Genes (12): CDH1 DLC1 DLEC1 MGMT MLH1 MRPL28 PRDM2 RASSF1 SCGB3A1 SOX11 UCHL1 WIF1
